Paper: PMC12697806
Source: Rummagene, which extracts columns of genes from supplementary tables. Genes are given as human symbols even where the study used another organism, and not in the table's order.

Column: ADVS-12-e05396-s001.pdf-7-Name
Genes (13): CHMP4C CLK3 DHX9 EPAS1 HIF1A OGA OGT PCBP1 PRELID2 QKI SFPQ SRSF2 ZEB2

Column: ADVS-12-e05396-s001.pdf-8-Unnamed_0
Genes (6): ACTB ESRP1 NOVA2 SF3B1 SRPK1 SRSF3
